Gene lists read by software from the paper's tables and supplementary files (Rummagene). Names were converted to human gene symbols, whatever the organism studied; row order is not kept.

Genes (30): ACO1, AGA, ARAP2, AUTS2, BLOC1S5, CBLN4, CELF2, CNTN1, COPS8, CPNE4, GPD2, GPR26, GXYLT2, LINGO2, LRP1B, MAP2K5, MCTP2, NECTIN3, NLGN1, NR2F2, POU6F2, PRDM16, RGS5, RWDD3, SDK1, ST18, TLE4, TSHZ1, TUSC1, UBE2E2
Column: ddv028.nxml--Gene
Caption: SNPs with P-values under 5 × 10−8 for motion sickness are shown in Table **2**  Genome-wide significant index SNPsPVRL3GPD2ACO1AUTS2GPR26UBE2E2CBLN4MUTEDLINGO2CPNE4RWDD3PRDM16NLGN1HOXDCOPS8TLE4HOXBST18SDK1NR2F2CELF2CNTN1MCTP2ARAP2LRP1BTSHZ1RGS5MAP2K5AGAPOU6F2TUSC1GXYLT2

Paper: PMC4383869
